Paper: PMC8072815
Source: Rummagene, which extracts columns of genes from supplementary tables. Genes are given as human symbols even where the study used another organism, and not in the table's order.

Column: or-45-06-8053.nxml--Gene
Caption: in 25 µl volume of reaction. Primers used for real-time PCR are listed in **Table I**  Primer sequences used for RT-qPCREHFEGFRERBB2ERBB3ERBB4MET18SGAPDH
Genes (7): EGFR, EHF, ERBB2, ERBB3, ERBB4, GAPDH, MET
